Paper: PMC9437562 (part 2 of 6)
Gene lists read by software from the paper's tables and supplementary files (Rummagene). Names were converted to human gene symbols, whatever the organism studied; row order is not kept.

Column: can-21-3836_suptable_8_suppst8.xlsx-S1_S0-Unnamed_0
Caption: Click here for additional data file
Genes (424): ABHD3 ACYP1 ADCY3 ADGRL2 AFG2A AKNAD1 ALOX5 ALOX5AP ANKRD36 ANLN ANP32B ANP32E APBB1IP APOLD1 ARHGAP11A ARHGAP11B ARHGAP15 ARHGAP18 ASF1B ASPM ASPN ASXL1 ATAD2 ATAD5 ATG7 ATP2B1 ATP8B4 AURKA AURKB BARD1 BEX3 BIRC5 BLM BORA BRCA1 BRCA2 BRIP1 BUB1 BUB1B BUB3 C1QC C21orf58 CALD1 CALM3 CALML5 CBFB CBX5 CCDC14 CCDC150 CCDC18 CCDC88A CCNA2 CCNB1 CCNB2 CCNE2 CCNF CDC20 CDC25C CDC27 CDCA2 CDCA3 CDCA4 CDCA5 CDCA7 CDCA8 CDK1 CDK5RAP2 CDKN2A CDKN3 CENPA CENPE CENPF CENPI CENPK CENPN CENPO CENPP CENPU CENPW CEP128 CEP135 CEP152 CEP192 CEP295 CEP55 CEP78 CHEK1 CHEK2 CHST11 CHTF18 CIP2A CIT CKAP2 CKAP2L CKAP5 CKS1B CKS2 CLDN5 CLSPN CMC2 CMSS1 CNTLN CNTRL CPAP CPNE1 CRLF3 CSE1L CXCL1 DBF4 DBF4B DCLRE1C DDX11 DDX39A DEK DENND1A DEPDC1 DEPDC1B DGKH DIAPH3 DLGAP5 DNA2 DNAJC1 DNMT1 DOCK10 DOCK4 DOCK8 DSN1 DTL DTYMK DYNC2I2 ECM2 ECT2 EFCAB11 ENPP2 ENTPD1 EPB41L2 EREG ERH ERI2 ESCO2 EXO1 EXOC6 EYA2 EZH2 FAF1 FAM111A FAM111B FANCA FANCB FANCC FANCD2 FANCD2OS FANCI FANCM FBXL5 FBXL7 FBXO5 FILIP1L FIRRM FRYL FUS G2E3 GAS2L3 GEN1 GGH GINS1 GLYATL2 GMNN GNG11 GPD2 GPR137C GPSM2 GSTCD GTPBP2 GTSE1 H2AX H2AZ1 H2AZ2 H2BC11 HDAC9 HELLS HES1 HIF1A HLA-B HLA-C HMGB1 HMGB2 HMGB3 HMGN2 HMMR HNRNPA2B1 HNRNPH1 HP1BP3 HSP90AA1 HSPA1A HYLS1 ID2 IDO1 IPO9 IQGAP3 ITGB3BP JPT1 KIF11 KIF14 KIF15 KIF18A KIF18B KIF20B KIF23 KIF24 KIF2C KIF4A KIF7 KIFC1 KNL1 KNTC1 KPNA2 KPNB1 KYNU LBR LCORL LDB2 LGALS1 LIMS1 LIN54 LIN9 LMNB1 LRP4 LSAMP LYZ MACROH2A1 MAD2L1 MAP3K20 MARCHF1 MAST2 MCM10 MCM3 MCM7 MDFIC MEF2A MELK MIS18BP1 MITF MKI67 MMS22L MND1 MOB3B MPHOSPH9 MT2A MTBP MXD3 MYBL1 MYBL2 MYO1E MYO1F MYO9B NASP NCAPD2 NCAPD3 NCAPG NCAPG2 NDC1 NDC80 NDE1 NDUFAF6 NEIL3 NEK2 NELFB NEURL1B NNT NSD2 NUCKS1 NUF2 NUP107 NUP210 NUSAP1 OIP5 OMD ORC6 OXCT1 PAK1 PARP2 PARPBP PBK PBX3 PCNA PDLIM5 PDS5B PFN1 PHIP PHTF2 PIF1 PILRB PIP4K2A PKD2 PKP4 PLK1 PLK4 PLP2 PLXDC2 PNN POLA1 POLA2 POLE2 POLQ PRC1 PRIM1 PRKCB PRKDC PRR11 PSMB9 PSRC1 PTGES3 PTMA PTPRC PTTG1 QKI R3HDM1 RACGAP1 RAD21 RAD51AP1 RAD54L RANBP1 RAPGEF1 RASAL2 RASSF1 RB1 RBBP7 RBL1 RBMX RCCD1 RFC3 RFC4 RFWD3 RGS3 RIF1 RNASEH2A RPS6KA5 RRM1 RRM2 RSRC1 RTKN2 RTTN SAMHD1 SCLT1 SCMH1 SEPTIN7 SFMBT2 SGO1 SGO2 SHCBP1 SKA2 SKA3 SLC8A1 SLF1 SLFN13 SLFNL1 SMC1A SMC2 SMC4 SMC6 SMCHD1 SNRPB SNRPD1 SPATS2 SPC25 SRGAP2 SRGN SRSF2 SRSF3 STIL STMN1 STXBP6 SUPT16H SUZ12 SYK TACC3 TAP1 TBC1D31 TCF12 TCF19 TCF4 TDP1 TIAM1 TK1 TMEM106C TMPO TOP2A TPX2 TRA2B TRIM13 TROAP TRPS1 TTF2 TTK TTLL5 TUBA1B TUBA1C TUBB TUBB4B TYMS UBAP2 UBASH3B UBE2C UBE2E2 UBE2T VRK1 WARS1 WDHD1 WDR62 XAF1 XPO1 XRCC2 XRCC4 ZC3HAV1 ZDHHC14 ZEB1 ZEB2 ZGRF1 ZNF367 ZNF43 ZNF83 ZRANB3 ZWINT

Column: can-21-3836_suptable_8_suppst8.xlsx-S1_S0-gene
Caption: Click here for additional data file
Genes (509): ABHD3 ACAP2 ACTN1 ACYP1 ADCY3 ADGRB3 ADGRL2 AFG2A AKNAD1 AKR1B10 AKT3 ALOX5 ALOX5AP ANKRD36 ANLN ANP32B ANP32E APBB1IP APOLD1 ARHGAP11A ARHGAP11B ARHGAP15 ARHGAP18 ARID1B ASAP1 ASF1B ASPM ASPN ASXL1 ATAD2 ATAD5 ATG7 ATP2B1 ATP8B4 AURKA AURKB AVL9 BARD1 BCL2 BEX3 BICD1 BIRC5 BLM BMPR1B BORA BRCA1 BRCA2 BRIP1 BUB1 BUB1B BUB3 C1QC C21orf58 CALB1 CALCA CALD1 CALM3 CALML5 CBFB CBX5 CCDC14 CCDC150 CCDC18 CCDC88A CCNA2 CCNB1 CCNB2 CCNE2 CCNF CDC20 CDC25C CDC27 CDCA2 CDCA3 CDCA4 CDCA5 CDCA7 CDCA8 CDH13 CDK1 CDK5RAP2 CDKAL1 CDKN2A CDKN3 CENPA CENPE CENPF CENPI CENPK CENPN CENPO CENPP CENPU CENPW CEP128 CEP135 CEP152 CEP192 CEP295 CEP55 CEP78 CERS6 CHEK1 CHEK2 CHN2 CHST11 CHTF18 CIP2A CIT CKAP2 CKAP2L CKAP5 CKS1B CKS2 CLDN5 CLSPN CMC2 CMSS1 CNTLN CNTRL CPAP CPNE1 CRLF3 CSE1L CXCL1 DBF4 DBF4B DCLRE1C DDX11 DDX39A DEK DENND1A DEPDC1 DEPDC1B DGKH DIAPH3 DLG1 DLGAP1 DLGAP5 DNA2 DNAJC1 DNMT1 DOCK10 DOCK4 DOCK8 DPP10 DPYD DSN1 DST DTL DTYMK DYNC2I2 ECM2 ECT2 EFCAB11 EHBP1 ENPP2 ENTPD1 EPB41L2 EPSTI1 EREG ERH ERI2 ESCO2 ETV6 EXO1 EXOC6 EYA2 EZH2 FAF1 FAM111A FAM111B FANCA FANCB FANCC FANCD2 FANCD2OS FANCI FANCM FBXL5 FBXL7 FBXO5 FBXW7 FGL1 FIGN FILIP1L FIRRM FRMD5 FRYL FUS G2E3 GAS2L3 GEN1 GGH GINS1 GLYATL2 GMNN GNGT1 GPD2 GPR137C GPSM2 GSTCD GTPBP2 GTSE1 H2AX H2AZ1 H2AZ2 H2BC11 HDAC9 HELLS HES1 HIF1A HLA-B HLA-C HMGA2 HMGB1 HMGB2 HMGB3 HMGN2 HMMR HNRNPA2B1 HNRNPH1 HP1BP3 HSP90AA1 HSPA1A HYLS1 ID2 IDO1 IFI27 IFI44L IGF2BP3 IPO9 IQGAP3 ITGB3BP JPT1 KCNQ5 KIF11 KIF14 KIF15 KIF18A KIF18B KIF20B KIF23 KIF24 KIF2C KIF4A KIF7 KIFC1 KIRREL3 KNL1 KNTC1 KPNA2 KPNB1 KYNU LBR LCORL LDB2 LGALS1 LIMS1 LIN54 LIN9 LMNB1 LRP4 LSAMP LYZ MACROH2A1 MAD2L1 MAP3K20 MARCHF1 MARCKSL1 MAST2 MCF2L2 MCM10 MCM3 MCM7 MDFIC MDK ME1 MEF2A MELK MIS18BP1 MITF MKI67 MMS22L MND1 MOB3B MPHOSPH9 MT2A MTBP MTHFD1L MXD3 MYBL1 MYBL2 MYO1E MYO1F MYO9B NALF1 NASP NCALD NCAPD2 NCAPD3 NCAPG NCAPG2 NDC1 NDC80 NDE1 NDUFAF6 NEIL3 NEK2 NELFB NEURL1B NHS NHSL1 NKAIN2 NNT NRIP1 NRXN3 NSD2 NSMCE2 NUCKS1 NUF2 NUP107 NUP210 NUSAP1 OIP5 OLA1 OMD ORC6 OXCT1 PAK1 PARP2 PARPBP PBK PBX3 PCM1 PCNA PCSK1N PDLIM5 PDS5B PFN1 PGK1 PHIP PHTF2 PIF1 PILRB PIP4K2A PKD2 PKP4 PLCB1 PLEKHA5 PLK1 PLK4 PLP2 PLPP1 PLXDC2 PNN POLA1 POLA2 POLE2 POLQ PRC1 PRIM1 PRIM2 PRKCA PRKCB PRKD1 PRKDC PRR11 PSMB9 PSRC1 PTBP2 PTGES3 PTMA PTPRC PTTG1 QKI R3HDM1 RACGAP1 RAD21 RAD51AP1 RAD51B RAD54L RALGAPA2 RANBP1 RAPGEF1 RASAL2 RASSF1 RB1 RBBP7 RBFOX1 RBL1 RBMX RCCD1 RFC3 RFC4 RFWD3 RGS12 RGS3 RIF1 RIMS2 RNASEH2A RNF213 RPS6KA5 RRM1 RRM2 RSRC1 RTKN2 RTTN SAMHD1 SCLT1 SCMH1 SDK1 SEPTIN7 SFMBT2 SGO1 SGO2 SHCBP1 SIPA1L1 SKA2 SKA3 SLC8A1 SLF1 SLFN13 SLFNL1 SMC1A SMC2 SMC4 SMC6 SMCHD1 SNRPB SNRPD1 SOX4 SPATS2 SPC25 SPDYE2B SRGAP2 SRGN SRSF2 SRSF3 SST STAG1 STAT1 STIL STMN1 STXBP6 SUPT16H SUZ12 SYK SYNE2 TACC3 TAP1 TBC1D31 TBL1XR1 TCF12 TCF19 TCF4 TDP1 TIAM1 TK1 TMEM106C TMPO TOP2A TOX3 TPX2 TRA2B TRAPPC9 TRIM13 TROAP TRPS1 TSHZ2 TTF2 TTK TTLL5 TUBA1B TUBA1C TUBB TUBB4B TUSC3 TYMS UBAP2 UBASH3B UBE2C UBE2E2 UBE2T UBR3 UBR5 UGDH UTRN VAV3 VRK1 WARS1 WDHD1 WDR62 WWOX XAF1 XPO1 XRCC2 XRCC4 XYLT1 ZC3HAV1 ZDHHC14 ZEB1 ZEB2 ZGRF1 ZNF367 ZNF43 ZNF83 ZRANB3 ZWINT

Column: can-21-3836_suptable_4_suppst4.xlsx-AT1-Unnamed_0; can-21-3836_suptable_4_suppst4.xlsx-AT1-gene
Caption: Click here for additional data file
Genes (684): ABCA1 ABCA3 ABCA8 ABHD2 ABI2 ABI3BP ABR ABTB2 ACADL ACP5 ACSL1 ADAM17 ADGRD1 AGER AGO2 AHI1 AHR AKAP13 AKAP7 AKAP8 ALOX5 ALOX5AP ALPL AMOTL2 ANKLE2 ANKRD1 ANKRD28 ANKRD29 ANKRD44 ANKUB1 ANOS1 ANXA3 ANXA4 AP1S3 APC APP AQP1 AQP3 AQP5 ARFGAP3 ARHGAP29 ARHGAP42 ARHGAP5 ARHGEF26 ARHGEF28 ARL16 ARL17B ARPC5 ARSJ ASAP1 ATP13A3 ATP1A1 ATP1B3 ATP2B1 ATP2B4 ATP6V0A1 ATXN1 B2M B4GALT1 B4GALT5 BAZ1A BCL2L1 BCL3 BCL6 BDNF BIRC3 BRAF BRD2 BZW2 C1QA C1QB C1S C1orf198 C4BPA CA13 CADPS2 CAMK1D CAPN12 CAPN2 CAPN8 CATSPERB CAV1 CAV2 CAVIN1 CCL18 CCL2 CCL20 CCN1 CCN2 CCNL1 CD44 CD52 CD55 CD68 CD83 CDC42BPA CDC42EP4 CDH1 CDK6 CDKN1A CDKN2B CDSN CEACAM6 CEBPD CEMIP2 CEP70 CFLAR CFTR CGNL1 CHD9 CHP1 CHSY3 CIRBP CITED2 CLCF1 CLDN1 CLDN18 CLDN5 CLIC4 CLIP1 CMTM8 CNKSR3 COBL COL4A3 COL4A4 COL4A5 COL8A1 CPED1 CPM CRYAB CSF3 CSF3R CSNK1A1 CSRNP1 CST6 CTNNA1 CTNNB1 CTNND2 CTSB CTSS CTTNBP2NL CXADR CXCL1 CXCL17 CXCL2 CXCL3 CXCL8 CYLD DAPK1 DCDC2 DDX21 DENND4A DENND5A DGKD DGKH DIAPH1 DISC1 DLG1 DLG2 DNM2 DNM3 DOCK5 DPP4 DPY19L1 DRAM1 DRC2 DUOX1 DUSP1 DUSP16 DYRK1A ECE1 ECHDC1 EDIL3 EGFR EGR1 EHBP1 EIF3H EIF4A2 ELF3 ELOVL7 EMG1 EML4 EMP1 EMP2 ENPP2 ENTREP1 EPAS1 EPB41L4A EPB41L5 EPCAM EPHA2 EPS8 ERN1 ERRFI1 ESRP1 ESYT2 ETS2 ETV6 EVA1C EYA4 EZR F3 FABP5 FADS3 FAM135A FAM177A1 FAM184A FAM20A FAM25C FBP1 FCER1G FGD3 FHIP1A FIGN FLNA FMO2 FNBP1L FNDC3B FOS FOSB FOSL1 FOSL2 FOXJ3 FOXO3 FOXP2 FRAS1 FSTL1 FTH1 FTL FYB2 GADD45B GADD45G GALM GALNT10 GALNT2 GANC GCNT2 GGTLC1 GK GKN2 GLCCI1 GLIPR2 GLS GNAQ GNB1 GNG11 GPBP1 GPC4 GPC5 GPC6 GPM6A GRHL2 GRK3 GRK5 GSPT1 GTF2IRD1 GYPE HDX HIBCH HIF1A HIVEP1 HIVEP2 HLA-A HLA-C HMCN1 HNRNPC HOOK3 HRCT1 HRH1 HS2ST1 HS3ST5 ICAM1 ICAM4 ID1 ID2 ID3 IER3 IFI27 IGFBP7 IL18 IL1R1 IL1RAP IL32 IL4R IL6R IL6ST IRAK3 IRF1 ISG20 ITGA2 ITGAX ITGB6 ITLN2 ITM2B ITPKC JMJD1C JUN JUND KANK1 KCNS3 KCNT2 KDM6B LAMA3 LAMB3 LAMC2 LAPTM4A LAPTM5 LBH LDB2 LDLR LIMD1 LIN7A LMNA LNX2 LOC102724197 LPCAT3 LPIN1 LPP LRP4 LRRC37A3 LRRFIP1 LRRFIP2 LY6E LYN LYZ MACC1 MACF1 MACROD2 MAFF MALT1 MAP2K3 MAP3K5 MAP3K8 MAPK10 MAPK4 MAPK6 MAPKAPK2 MARCO MAST4 MCF2L2 MCL1 MCTP1 MCU MED24 MFHAS1 MGAT5 MIDEAS MIDN MINDY2 MITF MLLT10 MMP19 MMP7 MPRIP MSLN MSR1 MT-ATP6 MT-CO1 MT-CO2 MT-CO3 MT-CYB MT-ND1 MT-ND2 MT-ND3 MT-ND4 MT1E MT2A MTHFD2L MVB12B MYC MYL12A MYL12B MYL9 MYLIP MYO9A MYOF N4BP1 N4BP2L2 NALF1 NAMPT NAP1L1 NAPSA NAV2 NCEH1 NCOA7 NDNF NEDD4L NEXN NFE2L3 NFKB1 NFKB2 NFKBIA NFKBIZ NIBAN2 NKAIN2 NKX2-1 NLGN1 NMD3 NNMT NPC1 NPEPPS NRG1 NRG3 NRIP1 NRP1 NRP2 NUP50 OLR1 OPN3 ORMDL1 OSMR OTUD3 OTULINL PABPC1 PACSIN2 PAFAH1B1 PAM PAPSS1 PAPSS2 PARD3 PARM1 PARP14 PCDH9 PCSK5 PCSK7 PCYOX1 PDE4D PDLIM3 PDZD2 PDZK1IP1 PELI1 PER1 PHACTR2 PHF20 PHLDB2 PIGR PIM3 PIP5K1A PITPNB PITPNM2 PLAC8 PLAC9 PLAUR PLCE1 PLEKHB2 PLEKHG6 PLK3 PLPP3 PLS3 PLXDC2 PNRC1 PON2 PPARG PPFIBP1 PPM1L PPP2CB PPP2R2A PPP2R3C PPP2R5E PPP6R3 PRDM5 PRICKLE1 PRKCE PRKD1 PRODH PROS1 PRSS23 PSME4 PTPN1 PTPN13 PTPRD PTPRQ RAB10 RAB11A RAB27A RAB32 RABGAP1L RALBP1 RALGDS RANBP17 RAPH1 RASA2 RASGRP3 RCAN1 RCOR1 RDX REL RELB RFTN1 RFX2 RFX3 RGL1 RGS16 RHBDL2 RHOB RHOBTB2 RIN2 RIPK2 RIPOR3 RMC1 RNASE1 RNASE10 RND1 RNF128 RNF13 RNF144B RNF145 RNF149 RNF19B RPS28 RPS6KA3 RRAD RTKN2 RUNX1 RYBP S100A8 S100A9 SAMD4A SASH1 SAT1 SAT2 SCEL SCGB1A1 SCGB3A1 SCGB3A2 SCNN1G SDC4 SDR16C5 SEMA3E SEMA4A SEMA4B SEMA5A SEMA6D SEPTIN9 SERINC5 SERPINA1 SERPINB1 SERTAD2 SESN1 SESTD1 SFN SFTPA2 SFTPB SGCE SGK1 SGMS2 SGPP2 SHOC1 SHROOM4 SIK3 SIPA1L3 SKIL SLC11A1 SLC19A3 SLC1A1 SLC20A2 SLC24A1 SLC25A25 SLC25A37 SLC25A44 SLC2A3 SLC30A4 SLC30A4-AS1 SLC30A8 SLC34A2 SLC35D4 SLC40A1 SLC49A4 SLC6A14 SLC6A4 SLC8A1 SLPI SMARCC2 SMG5 SOCS2 SOCS3 SOD2 SORBS2 SORT1 SOX4 SOX6 SPARC SPDYE2 SPDYE3 SPIDR SPINT1 SPIRE1 SPSB1 SREBF2 SRPX2 SRSF7 ST3GAL1 ST6GALNAC5 STAT3 STEAP4 STK17B STK40 STX12 SULT1A1 SVIL SYN3 SYNE1 SYT1 SYT8 SYTL3 TACC2 TACSTD2 TANC1 TANC2 TAPBP TBC1D2 TBC1D9 TCEAL9 TCIM TGFB2 TGFBR2 THOC6 TIMP3 TIPARP TM4SF1 TMEFF2 TMEM132D TMEM163 TMEM59 TMEM87A TMEM98 TMOD3 TNC TNFAIP2 TNFAIP3 TNFAIP8 TNFRSF10B TNFRSF21 TNIP1 TNIP3 TNNC1 TNS3 TOP1 TP53BP2 TPM1 TPM4 TRAF3 TRAM1 TRIO TSC22D3 TSPAN1 TSPAN12 TSPAN13 TSPAN5 TTN TUBA1A TUBB TYROBP UBAP1 USP12 USP6NL UST UTRN VEGFA VEPH1 VSIG2 VSIG4 WASF3 WIF1 WSB1 WWC2 WWTR1 XPO4 YBX3 ZBTB16 ZC3H12A ZDHHC9 ZEB2 ZFAND3 ZFAND5 ZFP36 ZHX2 ZNF277 ZNF331 ZNF552 ZNF608 ZNF83 ZSWIM4 ZSWIM6

Column: can-21-3836_suptable_4_suppst4.xlsx-Macrophages-Unnamed_0; can-21-3836_suptable_4_suppst4.xlsx-Macrophages-gene
Caption: Click here for additional data file
Genes (392): ABCA1 ABCA3 ABCG1 ABHD5 ABL2 ACKR3 ACSL1 ACSM3 ADTRP AGFG1 AKR1C3 ALCAM ALOX5AP ANKRD28 ANOS1 ANPEP AOAH APBB2 APOC1 APOE ARHGAP15 ARHGAP18 ARHGAP22 ARHGAP24 ARHGAP25 ARHGAP6 ARHGEF28 ARL17B ASAP1 ASCC2 ATP10A ATP13A3 ATP1A1 ATP1B3 ATP8B1 ATP9B B2M B3GNT5 B4GALT1 BMP2K BTG2 C1QA C1QB C1QC C5AR1 C9orf72 CABLES1 CADPS2 CARMIL1 CAV1 CCL18 CCL2 CCL20 CCN1 CCN2 CD14 CD163 CD36 CD58 CD69 CD74 CD83 CD9 CDC26 CDC37 CDH23 CEBPD CFD CHIT1 CHN2 CHRM3 CLDN5 CLEC12A CLEC7A CLIP1 CLVS1 CNKSR3 COLEC12 CREM CSF1 CSF3 CTSB CTSL CTSS CXCL1 CXCL17 CXCL3 CXCL8 CXCR4 CYBA DAB1 DAPK1 DCAF5 DENND4C DHCR24 DISP1 DMXL2 DNAJA1 DNAJC6 DNM1 DUSP1 DUSP6 EEA1 EEIG2 EEPD1 EGR1 EGR2 ELF3 ELL2 EMP1 ENPP2 EPB41L3 EPB41L4A EPSTI1 EREG EVL F3 FARP1 FBP1 FCHO2 FDX1 FGR FKBP5 FLT1 FMN1 FOS FOSB FOXO1 FOXO3 FRMD4A FRMD4B GBP1 GNA13 GPCPD1 GPNMB GRN GSN H3-3B HBEGF HDAC9 HEATR5B HERPUD1 HIF1A HK3 HLA-DMB HLA-DPA1 HLA-DPB1 HLA-DQA1 HLA-DQB1 HLA-DRA HLA-DRB1 HLA-DRB5 HPGD HRH1 HS3ST2 IAH1 ICAM1 ID3 IDH1 IER2 IFI27 IFITM10 IFNGR1 IFRD1 IGFBP7 IKZF1 IKZF2 IL17RA IL1RAP IRAK3 ITGA5 ITGAE ITGAX ITM2B ITPKC ITSN1 JUN JUNB KANSL1 KCNE1 KCNMA1 KDM2A KLF4 KLF6 LAIR1 LDB2 LDLR LGALS1 LGMN LHFPL3 LILRB4 LIMCH1 LIPA LITAF LMBR1 LMNA LPCAT2 LPL LRP4 LRRC37A3 LRRFIP2 LTA4H LY86 LYZ MACC1 MADD MAGI3 MAML2 MAP4K3 MAST2 MB21D2 MDM2 MERTK MGLL MGST1 MICU1 MKRN3 MME MRC1 MS4A6A MSLN MT-ATP6 MT-CO1 MT-CO2 MT-CO3 MT-CYB MT-ND2 MT-ND3 MT-ND4 MT1E MT2A MYADM MYOF NABP1 NAMPT NAPSA NFAM1 NFAT5 NFIA NFKBIA NIBAN2 NLK NNMT NPL NR1H3 NR4A1 NR4A2 NR4A3 NRP1 NTM OLR1 OXSR1 P2RX1 PABPC1 PAQR5 PCNX1 PDE3B PDE4B PDE4DIP PDK4 PGD PHACTR1 PIGR PIP5K1A PLA2G7 PLAUR PLD1 PLD3 PLEC PLEKHA5 PLSCR1 PLXDC2 PMP22 PNPLA3 PPFIBP2 PPP1CB PPP3CA PRMT9 PSAP PTGER4 PTPN12 RAB20 RASGEF1B RFX2 RGCC RGS1 RGS2 RIGI RMDN3 RND3 RNF111 RNF130 RNF144B RTKN2 S100A4 S100A6 S100A9 SCARB1 SCGB1A1 SCGB3A1 SCGB3A2 SDC4 SEPTIN11 SERPINB1 SFMBT2 SGK1 SGMS2 SGPP2 SH3BP5 SH3PXD2B SIK3 SIPA1L1 SKIL SLC11A1 SLC16A10 SLC16A6 SLC19A3 SLC2A3 SLC30A4-AS1 SLC31A1 SLC34A2 SLC35D4 SLC35E3 SLC35F1 SLC49A4 SLC4A8 SLC8B1 SLPI SNAPC4 SNTB1 SNX24 SNX29 SOAT1 SPARC SPDYE2 SPOCD1 SREBF2 SRGN SRSF7 STARD13 STK17B STOM STX11 SUMF1 SVIL SYAP1 SYK TAGAP TAGLN TCIM TCOF1 TDRD3 TEC TET3 TEX2 TFRC TG TM4SF1 TMEM163 TMTC2 TNFRSF12A TOM1 TOP1 TPM4 TPRG1 TREM1 TREM2 TRHDE TRPS1 TTC39B TUBA1A TUBA1B TUBB6 TULP4 TXK TXNIP UBASH3B USP39 UTRN VCAN VIM VRK2 XBP1 ZBTB1 ZBTB43 ZCCHC2 ZFAND5 ZFP36 ZNF331 ZNF438 ZNF83 ZSWIM4

Column: can-21-3836_suptable_4_suppst4.xlsx-Endothelial-Unnamed_0; can-21-3836_suptable_4_suppst4.xlsx-Endothelial-gene
Caption: Click here for additional data file
Genes (752): A2M ABCA1 ABCA3 ABCD4 ABCG2 ABI2 ABL2 ABR ABTB2 ACER3 ACP5 ACSL1 ACSL5 ACVR1B ADAM17 ADAM19 ADAMTS1 ADAMTS4 ADAMTSL1 ADGRB3 ADGRF5 ADGRL2 ADGRL4 ADIPOR2 ADIRF ADRB1 AFAP1L1 AGER AHR AKAP12 AKAP13 AKAP8 AKAP9 AKT3 ALOX15B ALOX5 ALOX5AP ALPL ANGPT2 ANGPTL2 ANKRD1 ANKRD28 ANKRD29 ANKRD36 ANOS1 ANPEP ANXA2 APBB2 APC APLN APOD APOLD1 APP AQP3 ARHGAP18 ARHGAP25 ARHGAP26 ARHGAP28 ARHGAP29 ARHGAP5 ARHGEF26 ARHGEF28 ARID1B ARID4A ARID5A ARL15 ARL17B ARPC5 ARRDC2 ATP13A3 ATP1A1 ATP8B1 ATRX AVL9 AZGP1 B4GALT5 BAALC BAG3 BAZ1A BAZ2B BCL3 BGN BIRC3 BMPR2 BTBD3 BTG1 C11orf96 C1GALT1C1 C1orf54 C1orf56 C4BPA CA2 CA4 CALD1 CALM1 CAMK1D CAPN12 CAPN8 CARD8 CATSPERB CAV1 CCDC186 CCDC60 CCL2 CCL20 CCN1 CCN2 CCSER1 CD14 CD200 CD274 CD2AP CD34 CD44 CD52 CD55 CD58 CD59 CD68 CDC42SE2 CDK6 CDKN1A CEACAM6 CEBPB CEBPD CEMIP2 CFAP20 CFLAR CFTR CHD9 CHN1 CHRM3 CHSY3 CIRBP CLASP1 CLASP2 CLDN1 CLDN14 CLDN5 CLEC14A CLEC2B CLIC4 CLIP1 CNKSR3 COL4A3 COL4A4 COMMD10 CPQ CSF1 CSF3 CSF3R CSGALNACT1 CSRNP1 CST6 CTDSPL CTNNAL1 CTNND2 CTSB CUL5 CWF19L2 CX3CL1 CXCL1 CXCL17 CXCL2 CXCL3 CXCL8 CXCR4 CYB5D1 CYP1B1 CYYR1 DACH1 DCLK2 DDIT4 DHCR24 DIPK2B DLG1 DLG2 DLL4 DNM3 DOCK1 DOCK4 DOCK6 DPEP1 DPH6 DPYSL3 DRC2 DYSF ECE1 ECHDC1 EDIL3 EEPD1 EFCAB14 EFNB2 EGFL7 EGR1 EHD1 EID1 EIF1 EIF5 ELF3 EMCN EMP1 EMP3 ENG ENPP2 ENTREP1 EPAS1 EPB41L5 EPC1 EPN2 EPS8 ERICH1 ESAM ESM1 ESYT2 ETS2 EVA1C EXOC6 EZR F2RL3 F3 FABP5 FAM107A FAM110D FAM20A FANCC FASN FBP1 FBXL4 FBXL7 FBXO21 FCN3 FGF13 FGR FILIP1L FKBP5 FLI1 FNBP1L FNDC3B FOS FOSL1 FOXN3 FOXO1 FSCN1 FTH1 FTL FYN GAB1 GADD45B GADD45G GALM GARRE1 GEM GIMAP7 GIPC2 GJA1 GK GLIPR2 GNA14 GNG2 GPC5 GPIHBP1 GPR146 GRAPL GRB10 GRM8 HDAC7 HDAC8 HERC1 HERC2 HERPUD1 HEY1 HGSNAT HHEX HIBCH HIVEP2 HLX HMGB1 HMGCS1 HSP90B1 HSPA5 HSPB8 ICAM1 ICAM4 ID3 IER2 IER3 IER5 IFI27 IFI6 IFITM3 IGFBP4 IGFBP5 IGFBP7 IL18R1 IL1R1 IL1RAP IL4R IL6 IL6R IL7R INSIG1 INSR INVS IQCK IRAK2 IRAK3 IRF1 IRF7 ISG20 ITFG1 ITGA5 ITGA6 ITGAX ITLN2 ITPKB ITPKC IVNS1ABP JCAD JUN JUND JUP KALRN KANSL1 KCNE3 KCNJ2 KCNQ3 KCNT2 KDM6B KHDRBS2 KIT KITLG KLF9 KLHDC8B KLHL5 LACTB LAMA3 LAMA4 LAMB1 LAMC2 LAMP3 LAPTM4A LBH LCN2 LCORL LDB2 LDLR LIF LIMCH1 LIMS2 LMBR1 LMNA LOX LPAR6 LPCAT2 LPP LRRC32 LRRC37A2 LRRC37A3 LUC7L3 LXN LY6E LY6H LYN LYZ MAFF MAGED2 MAGI1 MAGI2 MAGI3 MAML2 MAML3 MAP2K3 MAP3K5 MAP4K4 MAPRE2 MARCKS MARCKSL1 MARCO MAST2 MBNL2 MCAM MCL1 MCPH1 MDFIC MDK MECOM MED24 MEF2C MEIS1 MEIS2 MFAP3 MFSD6 MGST2 MINDY2 MKRN3 MLEC MLKL MLLT10 MMP19 MOB3B MPDZ MRC1 MRTFB MSLN MSR1 MT-ATP6 MT-CO1 MT-CO2 MT-CO3 MT-CYB MT-ND1 MT-ND2 MT-ND3 MT-ND4 MT1A MT1E MT1M MT1X MT2A MTF2 MTSS1 MTUS1 MVB12B MX1 MYDGF MYL12A MYLIP MYO5C MYOF MYRIP N4BP2L2 NABP1 NAMPT NAPSA NCEH1 NDNF NDST1 NEBL NEK7 NETO2 NEXN NFATC1 NFIA NFIB NFKB1 NFKB2 NFKBIA NHSL1 NLRC5 NNMT NOSTRIN NOTCH4 NPC1 NPNT NPR3 NR4A2 NR5A2 NRXN3 NTM NUDT4 OAZ2 ODF2L ORMDL1 OSBPL10 OSBPL9 OSMR OSTC OXR1 PABPC1 PACSIN2 PAIP2 PALMD PAN3 PAWR PBX1 PCDH12 PCDH17 PCMTD1 PCSK5 PDE3A PDIA6 PDK4 PEAK1 PGCKA1 PGF PGM2L1 PHACTR2 PHF14 PHLDA1 PIBF1 PIGR PIK3R3 PIM1 PITPNB PITPNC1 PKP4 PLAC9 PLAUR PLCB1 PLCB4 PLCE1 PLD1 PLEKHA5 PLK2 PLPP3 PLS3 PLVAP PNISR PNP POSTN PPIB PPM1H PPP1R12A PPP1R16B PPP1R9A PPP2R5A PPP3CA PREX2 PRKCE PRKD1 PRKD2 PRKG1 PROCR PTGDS PTGIS PTPN1 PXDN RALB RAMP3 RANBP17 RAPGEF2 RAPGEF5 RASGRP3 RASSF9 RBM47 RBMS3 RCAN1 RCSD1 RDX REL RELB REV3L RFK RFX3 RGL1 RGS3 RGS6 RHBDL2 RHOB RIPOR3 RNASE10 RND1 RNF144A RNF149 RNF19A RNF19B RRAD RTKN2 RTN4 RXFP1 S100A11 S100A4 S100A6 S100A9 SACS SAMD4A SAT1 SBNO2 SCARB1 SCD SCGB1A1 SCGB3A2 SDC4 SDR16C5 SEMA3E SEMA4A SEMA4B SEMA5A SEMA6A SERF2 SERPINA1 SERPINB1 SERPINB6 SERPINE1 SERPINH1 SERTAD1 SESN3 SESTD1 SETBP1 SFN SFTA2 SFTPA1 SFTPA2 SFTPB SGK1 SGMS2 SGPP2 SH3BGRL3 SH3GL2 SIK3 SKIC3 SLC11A1 SLC12A2 SLC16A10 SLC24A1 SLC25A37 SLC25A44 SLC2A3 SLC30A4-AS1 SLC34A2 SLC35F2 SLC40A1 SLC49A4 SLC6A14 SLC6A4 SLC8A1 SLCO2A1 SLCO2B1 SLCO4A1 SLPI SMAD1 SMTN SMURF2 SNCAIP SOD2 SORBS2 SOX17 SOX4 SOX7 SPARC SPARCL1 SPC25 SPDYE2 SPDYE2B SPDYE3 SPI1 SPRY1 SPSB1 SPTBN1 SRP9 SRPK2 SRSF7 SSH1 SSR2 ST3GAL1 ST3GAL6 ST6GAL1 ST6GALNAC5 ST8SIA6 STAT3 STAT5A STK17B STK24 STK32B STOX2 STPG2 SULF1 SULT1C4 SUPT3H SVIL SYT1 TACC2 TACSTD2 TAGLN2 TAPBP TBC1D15 TBC1D5 TCAF2 TCF7L1 TCIM TDRP TGFB2 TGFBR2 TGFBR3 THADA THBD THSD1 THSD7A TIE1 TIPARP TIPE1 TJP1 TLL1 TM4SF1 TM4SF18 TMCC3 TMEM100 TMEM131L TMEM135 TMEM163 TMEM217 TMEM59 TMSB10 TMTC1 TNC TNFAIP2 TNFAIP3 TNFRSF12A TNFRSF19 TNFRSF4 TNIP1 TNIP3 TNS3 TOP1 TPM4 TRAM1 TRIB1 TRIM22 TSPAN13 TSPAN15 TSPAN5 TSPO TTC28 TUBA1A TUBB TXNIP UACA UBASH3B UBC UBE2J1 UBTD1 UMAD1 UPP1 USP31 UST UTRN VASH1 VAV3 VCAM1 VGLL4 VIM VIPR1 VSIG4 WARS1 WDPCP WFS1 WIF1 XPO4 ZBTB16 ZBTB20 ZBTB38 ZC3H12A ZCCHC7 ZEB1 ZEB2 ZFPM2 ZNF292 ZNF521 ZNF704 ZSWIM4 ZSWIM6

Column: can-21-3836_suptable_4_suppst4.xlsx-AT2-Unnamed_0; can-21-3836_suptable_4_suppst4.xlsx-AT2-gene
Caption: Click here for additional data file
Genes (612): AADAC ABCA1 ABCA3 ABHD2 ABR ABTB2 ACADL ACOXL ACP5 ACSL1 ACSL4 ACSL5 ACSS3 ACVR1B ADAM17 ADAM23 ADAM9 ADCY8 ADGRF1 ADGRF5 AGER AGO2 AGR2 AHI1 AKAP7 AKAP8 AKAP9 AKR1C1 ALCAM ALDH1A2 ALOX15B ALOX5AP ALPL ANKRD28 ANKRD29 ANXA2 ANXA4 ANXA5 AOPEP AP2B1 APBB2 AQP3 ARAP2 AREG ARFGAP3 ARGLU1 ARHGAP31 ARHGAP42 ARHGAP44 ARID4A ARIH1 ARL17A ARL17B ARMC9 ATF7IP2 ATP11A ATP13A3 ATP1A1 ATP1B3 ATP2C2 ATP6V0A1 AZGP1 B2M B4GALT1 B4GALT5 BACH1 BATF BAZ1A BAZ2B BCL11A BCL2L1 BCL3 BIRC3 BMP1 BTG2 C11orf96 C1QA C1QB CA2 CA8 CABLES1 CADPS2 CAMK1D CAPN12 CAPN8 CARMIL1 CATSPERB CAVIN1 CCDC14 CCDC141 CCL2 CCL20 CCN1 CCN2 CCSER2 CD36 CD38 CD44 CD52 CD55 CD83 CDH1 CDKN1A CDSN CEACAM6 CEBPD CELF1 CEMIP2 CEP70 CFLAR CFTR CGNL1 CHD9 CHKA CHMP4B CLCF1 CLDN1 CLDN5 CLIC6 CLIP1 CMIP CMTM8 CNKSR3 COL4A3 COL4A5 CPB2 CPD CPM CREB3L1 CRLS1 CSF3 CSF3R CSNK1A1 CTNNA1 CTNNAL1 CTNNB1 CTTN CXCL1 CXCL17 CXCL2 CXCL3 CXCL8 CYP4B1 DAPK1 DAPK2 DDX21 DENND2B DENND4A DHCR24 DIAPH1 DISC1 DLC1 DLG2 DNAH5 DNM3 DOCK5 DPP4 DPY19L1 DST DUSP1 DUSP6 ECE1 ECHDC1 EDIL3 EGFR EGR1 EHD1 EIF4A1 EIF4E ELF3 EML4 EMP1 ENO1 EPS8 ERRFI1 ESRP1 ETS2 ETV5 ETV6 EVA1C EXPH5 F3 FABP5 FAM135A FAM20A FASN FBXL20 FCHO2 FCHSD2 FDPS FGFR2 FGG FHIP1A FIGN FKBP5 FLRT3 FMN1 FMNL2 FNDC3B FOS FOSB FOXN3 FOXP1 FOXP2 FRK FRMD4B FRY FTH1 FTL GADD45B GADD45G GALM GALNT10 GAREM1 GCNT2 GEM GK GLIS3 GLRX3 GLS GNAQ GNB1 GNPTAB GOPC GPC5 GPC6 GPM6A GRHL2 HERPUD1 HHIP HIBCH HIF1A HIP1 HIVEP1 HIVEP2 HLA-DQA1 HMCN1 HMGCS1 HNRNPC HOMER1 HRH1 HSD17B11 HSD17B7 HSDL2 IAH1 ICAM1 ICAM4 ID1 ID2 ID3 IER2 IER3 IFNAR2 IGFBP7 IL1R1 IL32 IL4R INO80 IRAK2 IRAK3 ITGA2 ITGA6 ITGAV ITGAX ITPKC JDP2 JMJD1C JUN JUNB JUND KANK1 KAZN KCNJ15 KCNQ3 KCNQ5 KDM6B KHDRBS2 KIDINS220 KIF13A KIF26B KLHL20 KLHL29 LAMA3 LAMB3 LAMC1 LAMC2 LAPTM5 LCN2 LDLR LHFPL3 LIF LIMD1 LIPE LOC102724197 LONRF3 LPIN1 LPP LRP2 LRP4 LRRC36 LRRC37A3 LRRC4C LRRFIP2 LRSAM1 LURAP1L LYN MACC1 MACROD2 MAGI3 MALT1 MAN1A1 MAP2K3 MAP3K5 MAPK10 MAPK6 MARCHF3 MARCO MCF2L2 MCL1 MCTP1 MCTP2 MECOM MED24 MEF2C MEGF9 MFHAS1 MGP MLLT10 MMP7 MPRIP MSLN MSMO1 MSR1 MT-ATP6 MT-CO1 MT-CO2 MT-CO3 MT-CYB MT-ND1 MT-ND2 MT-ND3 MT-ND4 MT1E MT2A MTHFD2L MTRR MTSS1 MVB12B MYLIP MYO1B MYO6 MYO9A MYOF N4BP2L2 NAALADL2 NABP1 NALF1 NARS2 NCAM2 NCEH1 NCOA7 NDNF NDUFAF6 NEBL NECAB1 NEDD9 NFATC3 NFIA NFIX NFKB1 NFKB2 NFKBIA NHSL1 NIBAN1 NIBAN2 NNMT NPC1 NPNT NR4A1 NR4A2 NR4A3 NRG1 NRIP1 NRP1 NTM NTN4 NUP50 NXN OLR1 OSMR PACSIN2 PAPSS2 PARD3 PARD6B PARM1 PARP14 PARP4 PBX1 PCSK5 PDE4D PDZD2 PEBP4 PELI1 PEX5L PHACTR2 PHF21A PHLDA2 PIBF1 PID1 PIGA PIGR PITPNB PLAUR PLCH1 PLEKHA5 PLEKHB2 PLK3 PLPP3 PLXDC2 PPARG PPM1G PPP1R12B PPP2R5A PRICKLE1 PRKD1 PRKG1 PRODH PSAP PTGFR PTPN1 PTPN13 PTPN2 PTPN4 PTPRD PTPRE RAB10 RAB27A RAB31 RABGAP1L RALGDS RALY RANBP17 RAPGEF5 RASA2 RASEF RASGEF1B RASGRP1 RASSF8 REEP3 REL RELB RFX2 RGL1 RHOBTB1 RIMS1 RIPOR3 RMC1 RNASE10 RND1 RNF145 RPL9 RPS19 RPS28 RPS6KA2 RPS6KA3 RRAD RTKN2 RUNX1 S100A10 S100A4 S100A6 S100A9 SAMD4A SCD SCGB1A1 SCGB3A2 SDC4 SDK1 SDR16C5 SEMA4B SEPTIN9 SERINC5 SERPINA1 SERPINB1 SERTAD2 SFN SFTPC SGK1 SGMS2 SGPP2 SH3RF2 SHC3 SHROOM3 SHROOM4 SIK1 SIK3 SLC11A1 SLC22A23 SLC22A3 SLC24A1 SLC25A37 SLC25A44 SLC27A3 SLC30A4-AS1 SLC30A8 SLC35D4 SLC5A8 SLC6A14 SLC7A1 SLCO3A1 SLIT2 SLPI SMG5 SMURF1 SMURF2 SOBP SOCS2 SOD2 SORBS1 SORBS2 SOX5 SPDYE2 SPRED2 SPRY4 SPSB1 SPTLC3 SRFBP1 SRPK1 SRSF7 SSH1 ST3GAL1 ST3GAL5 ST8SIA4 STAT3 STAT4 STK17A STK17B STK33 STK40 STRBP STXBP1 SULT1A1 SVIL SYBU SYNE1 SYTL3 TAB2 TACC2 TAGLN2 TANC2 TC2N TCIM TEAD1 TENT5A TFCP2L1 TFPI TGFB2 THOC6 TIMP1 TIPARP TM4SF1 TMC5 TMEFF2 TMEM163 TMEM165 TMEM190 TMEM45B TNC TNFAIP2 TNFAIP3 TNFAIP8 TNFRSF10B TNFRSF12A TNFRSF21 TNIP1 TNIP3 TOP1 TP53BP2 TPD52 TPM4 TRIO TSC22D3 TSPAN13 TSPAN3 TSPAN5 TTN TXNDC11 TXNRD1 TYROBP UBAP1 UBC USP54 UST UTRN VEPH1 VMP1 WFDC3 WIF1 WNK1 WWC1 WWC2 XBP1 ZBTB16 ZBTB20 ZBTB38 ZC3H12A ZDHHC9 ZFAND3 ZFAND5 ZHX2 ZNRF3 ZSWIM6

Column: can-21-3836_suptable_4_suppst4.xlsx-Ciliated-Unnamed_0; can-21-3836_suptable_4_suppst4.xlsx-Ciliated-gene
Caption: Click here for additional data file
Genes (77): ACP5 ADAM17 AGER AGR3 ALDH3A1 APOC1 APOE ARL17B B2M CAPN8 CAV1 CCDC190 CCDC88A CCL2 CCN1 CD68 CSF3 CTSB CTSH CXCL8 CYP4B1 DHFR DUSP1 ELOB FBP1 FGF14 FGR FKBP5 FOS FTL GPC3 GPM6A GSN GSTA1 GSTA2 H3-3B HLA-A IGFBP7 ITGAX JAML KANSL1 KLHL6 KYNU LAPTM4A LCN2 MALRD1 MAN1A1 MARCO MMP19 MSLN MSR1 NQO1 OLR1 PIR PTMA RAMP1 RTKN2 S100A6 SCGB1A1 SCGB3A1 SERPINA1 SFN SGPP2 SLC11A1 SLC31A2 SLC6A14 SNX10 SOX4 SPDYE2 SRSF7 SVIL TANC2 TFEC UBASH3B VSIG4 WIF1 ZEB2

Column: can-21-3836_suptable_4_suppst4.xlsx-Fibroblasts-Unnamed_0; can-21-3836_suptable_4_suppst4.xlsx-Fibroblasts-gene
Caption: Click here for additional data file
Genes (242): A2M ABCA1 ADAMTS4 ADAMTS9 ADGRB3 ADGRL2 AEBP2 AKAP13 AKAP8 ANGPT1 ANKIB1 ANTXR1 ANXA4 APBB2 APOE APP ARHGAP15 ARHGAP20 ARHGAP28 ARL17B ATP13A3 ATP1B3 ATXN2 B2M BCL3 BRWD1 CACNA1C CACNA1D CADPS2 CAPN12 CASS4 CCDC102B CCL2 CCL20 CCN1 CD163L1 CD44 CDH11 CDK6 CDKN1A CEMIP CFD CH25H CHCHD6 CHD9 CLDN5 CLEC14A CLEC2D CLIP1 COL1A1 COL1A2 COL3A1 COL4A3 COL6A3 CRISPLD2 CSF3 CTDSPL CXCL1 CXCL17 CXCL2 CXCL3 CXCL8 CYB5D1 DNAAF9 EGR1 ELL2 ENPP2 EPC1 EXOC6B FIGN FKBP5 FN1 FOS FOSL1 FOXO3 FRAS1 FREM1 FRS2 GADD45B GFPT2 GHR GLI3 GOLGA8A GUCY1A1 GUCY1A2 HAS2 HDAC8 HIVEP2 HPSE2 HSP90B1 ICAM1 IER2 IL6 INVS IREB2 ITGA9 ITGAX ITPKC JUN KANSL1 KDM6B KIF26B LAMB1 LBH LDB2 LDLR LIF LIMCH1 LRP4 LRRC37A3 MAFF MAMDC2 MAML2 MAP4K3 MAPKAPK2 MBD5 MDK MEIS1 MEOX2 MFHAS1 MMP19 MOXD1 MPHOSPH8 MSLN MT-CO1 MT-CO2 MT-CO3 MT-CYB MT1A MT2A MTHFD1L MVB12B MYC MYLK MYO10 N4BP2L2 NAMPT NCAM2 NEBL NEK7 NFIA NFIB NFKB1 NFKBIA NMD3 NNMT NPNT NTNG1 PALMD PAN3 PBX1 PDE5A PDE7A PDZRN3 PHF14 PHF21A PIEZO2 PIM1 PKN2 PKNOX2 PLAUR PLEKHA5 PLEKHH2 PLS3 PLXDC2 POU2F1 PPIB PRDM6 PRICKLE1 PRKCH PRR4 PTPN13 RELB RERE RFX2 RIN2 RND1 RTKN2 RUNX1T1 SAMD4A SAMD5 SASH1 SAT1 SCGB3A2 SDC4 SDCCAG8 SEMA4A SEMA5A SETBP1 SFN SFTPB SGMS2 SGPP2 SHPRH SIK3 SLC11A1 SLC19A2 SLC24A1 SLC25A44 SLC35D4 SLC40A1 SLC6A14 SLIT2 SLIT3 SLPI SMG5 SMYD3 SNED1 SOD2 SPDYE2 SPRY1 SPSB1 SPTBN1 SULT1A1 SVEP1 TBC1D19 TBC1D5 TBX5 TGM2 THAP2 TMEM176B TNFAIP2 TNFAIP6 TNFRSF12A TNRC6A TNS3 TOP1 TPM4 TTC28 TUBA1A UACA UTRN VSIG4 WWP1 XPO4 YWHAB ZBTB16 ZC2HC1A ZCCHC7 ZFP36L1 ZHX2 ZSWIM6

Column: can-21-3836_suptable_4_suppst4.xlsx-Monocyte-Unnamed_0; can-21-3836_suptable_4_suppst4.xlsx-Monocyte-gene
Caption: Click here for additional data file
Genes (190): ABCA1 ABCA3 ABCG1 ALCAM ALDH1A1 ALOX5AP ANPEP APOC1 APOE ARHGAP22 ARHGAP24 ARHGAP25 ARL17B AZGP1 B2M BTG2 C1QB C1QC C9orf72 CABLES1 CCL18 CCL20 CD36 CD44 CD48 CD59 CD69 CD74 CD83 CD84 CDH23 CFD CHIT1 CLMN CPVL CSF3 CTSA CTSL CXCL1 CXCR4 DENND1A DMXL2 DUSP1 EEPD1 EGR1 EGR2 ELL2 ENPP2 EPB41L4A FARP1 FCHO2 FGD6 FKBP5 FLT1 FOS FOSB FOXO1 FRMD4B GBP1 GPNMB GSN HIF1A HLA-A HLA-DMB HLA-DPA1 HLA-DQA1 HLA-DQA2 HLA-DQB1 HLA-DRA HS3ST2 HSPA5 ICAM1 IER2 IFI27 IGFBP7 IGSF6 ITGAX JUN JUNB KANSL1 KCNJ5 KCNMA1 KDM7A KLF4 KLF6 KLHDC8B LDB2 LDLR LGMN LILRB4 LIPA LY86 LYZ MAML2 MARCKS MERTK MGLL MGST1 MRC1 MS4A4A MT-CO2 MT-CO3 MT1E MT2A MYADM MYLIP NABP1 NAGK NAMPT NAPSA NFAM1 NFIL3 NNMT NPL NR1H3 NR4A1 NR4A2 NR4A3 NRP1 NTM NUPR1 OLR1 PDE4B PHACTR1 PLA2G7 PLAUR PLD3 PLPP3 PLTP PLXDC2 PMP22 PPM1G PRMT9 PSAP PTGER4 RAB20 RBP4 RGCC RGS1 RGS2 RMDN3 RPL37A RPLP1 RPLP2 RPS28 RTKN2 S100A4 S100A6 S100A9 SAMD4A SCARB1 SCD SCGB3A2 SDC2 SERF2 SFN SFTA2 SFTPA2 SFTPB SGK1 SGPP2 SH3BGRL SH3PXD2B SIPA1L1 SLC11A1 SLC34A2 SLC8B1 SLPI SMPDL3A SNX29 SPARC SPOCD1 SRGN STK17B STX11 TDRD3 TET3 TFRC TIMP1 TMEM117 TMEM176B TOM1L2 TPM4 TPRG1 TSPAN4 TSPO UTRN VCAN ZFP36 ZNF331

Column: can-21-3836_suptable_4_suppst4.xlsx-TCells-Unnamed_0; can-21-3836_suptable_4_suppst4.xlsx-TCells-gene
Caption: Click here for additional data file
Genes (223): ABCA1 ACACA ACADL ACTN4 ADGRF5 AGER AHR ANKRD1 ANKRD28 ANKRD29 ANOS1 ANXA3 APBB2 AQP1 AQP4 ARHGAP29 ARHGEF26 ARL17A ARL17B ATP11A ATXN2 BATF BBX BIRC3 BMPR2 BPTF CADM1 CARMIL1 CAT CAV1 CCL2 CCL20 CCN1 CCN2 CD36 CD44 CGNL1 CHD9 CHRM3 CLDN5 CLEC14A CNOT6L CNTN6 COL4A3 COL4A4 CPM CSF3 CTIF CXCL1 CXCL2 CXCL8 CXCR4 CYBRD1 CYP4B1 DLC1 DNM3 DUSP1 DYNLL1 ECHDC1 EDIL3 EGFR EGR1 EHBP1 ELF3 ENPP2 ENTREP1 EPB41L4A EPB41L5 F3 FBXL20 FKBP5 FLI1 FOS FOXP2 FTH1 FTL GAB1 GALNT18 GCNT2 GNAQ GPM6A GPR39 GRAP2 GZMA HIBCH HIVEP2 HPCAL1 ICAM1 ID1 ID3 IER2 IGFBP7 IL6 IMMP2L INSR IQGAP2 ITPKC JUN KANSL1 KDM6B KHDRBS2 KIAA1217 KIAA1328 LAMA3 LDB2 LIMCH1 LMNA LRIG2 MAGI1 MAGI3 MAPK10 MBD5 MECOM MED13L MEIS2 MINDY2 MMP19 MT-CO1 MT-CO2 MT-CO3 MT-CYB MT-ND2 MT-ND4 MT2A MYL12A MYO9A NALF1 NAV2 NEBL NFATC3 NFIA NFKB1 NFKBIA NHSL1 NNMT NPNT NTM PARD3B PATJ PBX1 PDSS2 PEAK1 PHACTR2 PHF21A PLEKHA5 PLS3 PPP1R12A PRKD1 PRKG1 PROS1 PTK2 PTPRD RAB11A RABGAP1L RANBP17 RBMS3 RDX RERE RGL1 RIN2 RND1 RPL13A RPL21 RPL3 RPL34 RPL41 RPS2 RPS27 RRAD RTKN2 SAMD12 SCGB1A1 SCGB3A2 SEMA4B SEMA5A SESN1 SFN SGMS2 SGPP2 SH3RF1 SHROOM4 SIK3 SLC1A1 SLC22A3 SLC25A44 SLC35D4 SLC40A1 SORBS2 SPARC SPARCL1 SPATS2 SPDYE2 SPTBN1 SSR2 ST6GAL1 ST6GALNAC5 STARD13 STRBP SYTL3 TBCK TGFB2 THSD7A TJP2 TMEM135 TMTC2 TRAF3IP3 TSC22D3 TSPAN13 TSPAN4 TTC28 UMAD1 USP25 UTRN VEPH1 WIF1 WWC2 WWP2 XPO5 ZBTB20 ZNF608 ZNF609 ZNF704 ZRANB2

Column: can-21-3836_suptable_4_suppst4.xlsx-DendriticCells-Unnamed_0; can-21-3836_suptable_4_suppst4.xlsx-DendriticCells-gene
Caption: Click here for additional data file
Genes (251): ABCA1 ABCC5 ADAP2 ADCY1 AKAP13 AKAP9 ALCAM ALDH1A1 ALOX5 ALOX5AP ALPK1 AMDHD2 ANKRD28 ANPEP AOAH APOC1 APOE ARHGAP15 ARHGAP22 ARHGAP24 ARHGAP25 ARL17B ASAH1 ATG7 ATM ATP13A3 ATXN10 B2M BLNK BMP2K BRDT BTG2 C1QB C1orf54 CABLES1 CALHM6 CAMK2D CCL18 CCL2 CCL20 CCL3 CD14 CD36 CD44 CD48 CD52 CD83 CD84 CDH23 CDK6 CEBPB CFD CHIT1 CLEC2D CLEC5A CMKLR1 CPVL CSF3 CTSC CTSS CXCL1 CXCL2 CXCL8 CXCR4 DAPK1 DHRS9 DMXL2 DPH6 DTNB EEPD1 ELL2 EMP1 ENPP2 EPSTI1 FCHO2 FCHSD2 FGD6 FKBP5 FN1 FOS FOSB FOXO1 FRMD4B FYB1 GLIPR2 GPNMB GSN HDAC9 HEATR5B HERC1 HERPUD1 HLA-DMB HLA-DQA1 HS3ST2 IER2 IFI27 IGFBP7 IGSF6 IL1RAP IQCK IRF8 ITM2B ITPKB JUN KANSL1 KCNJ5 KCNMA1 KLHDC8B L3MBTL4 LGMN LILRB4 LIPA LPL LRP4 LRRFIP1 LRRK1 LSAMP LY86 MAML2 MAPKAP1 MARCHF1 MARCKS MBP MCTP1 ME1 MEF2C MGAT4A MGLL MGP MICU1 MITF MOB3B MRC1 MS4A4E MS4A6A MT-CO1 MT-CO2 MT-CO3 MT-CYB MT-ND2 MT-ND4 MT2A MYO5A MYO9A NAALADL2 NAGK NAPSA NFATC3 NFKBIA NIBAN2 NNMT NPL NR1H3 NR4A2 NR4A3 PCNX1 PDIA6 PDK4 PEAK1 PIGR PIK3CD PLA2G7 PLCL1 PLD3 PLEKHA2 PLPP3 PLTP PSAP PTGER4 PTPRC PTPRJ RAB20 RASSF4 RCSD1 RETN RFX2 RGL1 RGS1 RIC1 RNASEH2B RND1 RNF130 RNF149 RNF19A S100A10 S100A4 S100A6 SAMD4A SCARB1 SCGB3A2 SDC3 SEMA4B SERF2 SERPINB1 SFN SFTPB SGMS2 SGPP2 SH3BGRL SH3BP5 SH3PXD2B SHOC1 SIPA1L1 SLC11A1 SLC16A10 SLC18B1 SLC25A37 SLC35F1 SLC38A6 SLC45A4 SLC49A4 SLC6A14 SLC9A9 SLPI SMPDL3A SNX24 SNX29 SPATA7 SPDYE2 SRGAP3 SRGN ST6GAL1 STARD13 STAT1 STAT4 STEAP4 STX11 SVIL SYK TAGAP TCF12 TDRD3 TFRC TIMP1 TM4SF1 TMCC1 TMEM117 TMEM163 TOM1L2 TOP1 TPCN1 TPRG1 TXNIP UTRN VCAN VDR VSIG4 WWP1 ZNF331 ZNF438 ZNF83
